Paper: PMC6921514
Gene lists read by software from the paper's tables and supplementary files (Rummagene). Names were converted to human gene symbols, whatever the organism studied; row order is not kept.

Column: 13072_2019_Article_318.nxml--Gene
Caption: examined the mRNA level of HOX genes, including HOXA4, HOXA5, HOXB4, HOXB5, HOXC4, HOXC5, HOXD**1**  mRNA expression of 10 HOX genes in human anencephalyHOXA45HOXA5HOXB4HOXB5HOXC4HOXC5HOXD1HOXD3HOXD4HOXD8
Genes (9): HOXD3, HOXA4, HOXB5, HOXD1, HOXD8, HOXD4, HOXB4, HOXC4, HOXC5
